Paper: PMC9886283 (part 202 of 238)
Gene lists read by software from the paper's tables and supplementary files (Rummagene). Names were converted to human gene symbols, whatever the organism studied; row order is not kept.

Column: Table1.XLSX-target_module_dn_symbol-Unnamed_161
Caption: Click here for additional data file
Genes (2453): AAK1 AASS ABCA3 ABCA7 ABCB6 ABCC9 ABCE1 ABCG2 ABHD14A ABHD2 ABHD4 ABHD8 ABT1 ACACA ACADVL ACAN ACAT1 ACAT2 ACBD3 ACBD4 ACHE ACKR1 ACLY ACO2 ACOT13 ACOX2 ACP6 ACSL5 ACTB ACTR3 ACVR1 ACVR2A ACYP1 ADA2 ADAMTS6 ADAP1 ADARB2 ADAT1 ADCK2 ADCY3 ADCY6 ADCY7 ADD2 ADGRE5 ADGRF5 ADGRG2 ADGRL2 ADH1A ADH1C ADH5 ADI1 ADIPOR1 ADIPOR2 ADIRF ADNP ADO AFG3L2 AFTPH AGFG1 AGFG2 AGK AGL AGO2 AGO4 AGPAT2 AGTR1 AHCY AHCYL2 AHNAK2 AHR AHSA1 AIP AK1 AK2 AKAP10 AKAP5 AKAP7 AKR1A1 AKR7A2 AKT1 ALAS1 ALDH18A1 ALDH3A1 ALDH6A1 ALDH7A1 ALDH9A1 ALDOA ALG3 ALG5 ALG6 ALG8 ALPK1 AMOT AMPD1 ANAPC13 ANAPC15 ANAPC5 ANGPT1 ANGPT2 ANGPTL2 ANGPTL4 ANK1 ANKHD1 ANKRD11 ANKS1A ANO1 ANO10 ANO2 ANP32B ANP32E ANXA2 ANXA7 AP3B2 AP4E1 AP5Z1 APOBR APOC1 APOL2 APOLD1 APOOL APPL1 APRT APTX AQP5 AQP7 AQP9 ARAP2 ARCN1 AREL1 ARF3 ARF4 ARFGAP2 ARFIP2 ARHGAP1 ARHGAP12 ARHGAP19 ARHGAP24 ARHGAP25 ARHGAP33 ARHGAP35 ARHGAP44 ARHGDIB ARHGEF10 ARID3B ARID4B ARID5A ARID5B ARL6IP1 ARL6IP5 ARL8B ARMC7 ARMC8 ARMC9 ARMCX3 ARMCX5 ARMCX6 ARNT ARNT2 ARPC1A ARPC1B ARPC3 ARPC5 ARPC5L ARPP19 ARSA ARSB ASAP1 ASB1 ASB13 ASCC3 ASF1A ASF1B ASH2L ASPA ASTE1 ATF3 ATG14 ATG3 ATG4A ATG9A ATIC ATMIN ATOSB ATP13A1 ATP1A2 ATP1B1 ATP1B2 ATP1B3 ATP5F1A ATP5IF1 ATP5MC1 ATP5MC2 ATP5MC3 ATP5MF ATP5MJ ATP5PD ATP6V0E2 ATP6V1A ATP6V1B2 ATP6V1D ATP6V1E1 ATP6V1F ATP6V1G1 ATP8A1 ATP8A2 ATP8B2 ATPAF2 ATR ATXN1 ATXN7 AURKA AURKB AVL9 AVPR1A AXL B3GALNT1 B3GALT2 B3GNT4 B4GALNT1 B4GALT3 B4GALT5 B4GAT1 BAD BAG2 BAG5 BANF1 BAZ1A BBC3 BBS9 BBX BCCIP BCKDK BCL3 BCL7B BCLAF1 BDNF BECN1 BEGAIN BEND5 BET1 BGN BICD2 BICDL1 BIRC3 BIRC5 BLMH BLTP2 BMP5 BNC1 BNC2 BOLA1 BPHL BRD8 BRINP3 BRWD1 BSN BST2 BTBD1 BTBD2 BTBD8 BTF3 BUB1B BUB3 BUD23 BUD31 BZW1 BZW2 C10orf95 C11orf58 C19orf53 C1QA C1S C21orf91 C2CD5 C3 C5orf15 C8orf33 CA4 CA9 CAB39 CABP1 CACNA1C CACNA1H CACNG2 CACNG3 CACTIN CAD CALCOCO2 CALM3 CAMKV CAMSAP2 CAND2 CANT1 CANX CAP1 CAP2 CAPZB CARD9 CARF CARHSP1 CARM1 CASC3 CASKIN2 CASP6 CASP7 CASS4 CAST CAVIN3 CBFB CBLL1 CBLN1 CBX6 CBX7 CBY1 CCDC121 CCDC15 CCDC177 CCDC186 CCDC28B CCDC57 CCDC59 CCDC68 CCDC86 CCL11 CCL19 CCL23 CCL8 CCNA2 CCNB1IP1 CCNB2 CCND1 CCNG1 CCNL2 CCR5 CCRL2 CCT4 CCT6A CCT7 CCT8 CD151 CD22 CD247 CD4 CD46 CD58 CD6 CD7 CD74 CDC123 CDC20 CDC34 CDC42EP4 CDC45 CDC6 CDCA3 CDH8 CDH9 CDK1 CDK18 CDK2AP1 CDK2AP2 CDK3 CDK4 CDK5RAP3 CDK8 CDK9 CDKL3 CDKN3 CDR2 CDS2 CELF1 CEMIP2 CENPA CENPF CENPN CENPU CEP112 CEP15 CEP170B CEP55 CEP70 CEP85 CERS2 CETN2 CFAP45 CFAP46 CFI CGREF1 CHAF1B CHD5 CHEK2 CHFR CHKB CHMP1B CHMP4A CHMP5 CHORDC1 CHP2 CHRDL1 CHST1 CHST11 CHST2 CHSY1 CIRBP CIT CKAP2 CKAP4 CKAP5 CKMT2 CKS1B CKS2 CLCN2 CLCN7 CLDN10 CLEC7A CLIC1 CLINT1 CLK2 CLMN CLN5 CLPTM1 CLSTN3 CLTB CLTC CLTCL1 CMA1 CMAS CMC2 CMKLR1 CNBP CNDP2 CNNM2 CNOT1 CNOT3 CNOT7 CNP CNR2 CNTN2 COA1 COA4 COBLL1 COCH COG4 COG7 COIL COL1A2 COL4A2 COL6A3 COL9A2 COMMD3 COMMD4 COMMD9 COPB2 COPG1 COPS3 COPS5 COPS7B COPZ1 COQ2 CORO1C COTL1 COX15 COX16 COX5A COX6B1 COX7A2L CPA4 CPE CPNE3 CPQ CPSF6 CPSF7 CRB1 CRBN CREB3 CREB3L1 CREG1 CRISPLD2 CRK CRKL CRTAP CRYBG2 CRYM CRYZ CSE1L CSF1 CSF1R CSF3R CSK CSNK2A1 CSNK2A2 CSRNP2 CSRNP3 CSRP1 CST3 CSTB CTDNEP1 CTDSP1 CTLA4 CTNNA1 CTNND1 CTNND2 CTNS CTPS1 CTR9 CTSC CUBN CUL4B CUL5 CUL7 CUL9 CXADR CXCL10 CXCL14 CYB561D2 CYBA CYP2D6 CYP39A1 CYP3A4 CYP4F11 CYP4F3 CYP7A1 DAAM1 DAAM2 DAD1 DAGLA DARS2 DBF4B DBN1 DBR1 DCAF1 DCP1A DCTN2 DCTPP1 DCXR DDB2 DDI2 DDX10 DDX19A DDX23 DDX24 DDX39A DDX3X DDX42 DDX46 DDX5 DDX50 DECR1 DEK DENND1B DENND5A DENND6B DENR DEPTOR DERA DERL1 DGKA DHFR DHODH DHPS DHRS1 DHRS7 DHX15 DIAPH1 DIPK1A DIPK2B DKC1 DLC1 DLG2 DLGAP5 DLK1 DLST DMAC2 DMTF1 DMTN DNA2 DNAAF2 DNAAF5 DNAH6 DNAJA3 DNAJC17 DNAJC28 DNAJC8 DNAJC9 DNASE1L1 DNM1 DNMT1 DNMT3A DNMT3B DNTTIP2 DOC2A DOCK4 DOP1A DPF1 DPH5 DPM1 DPY19L1 DPYD DRAP1 DRC11 DRG1 DRICH1 DROSHA DSC1 DSG3 DTX3 DTYMK DUS1L DUSP14 DUSP8 DUT DYNLL1 DYNLRB1 DZIP3 E2F8 E4F1 EBAG9 EBNA1BP2 ECH1 ECI2 ECT2 EDC3 EDN1 EEF1A1 EEF1D EEIG1 EFCAB11 EFCC1 EFEMP2 EFNB1 EFNB3 EFR3B EGFL6 EGLN3 EHBP1 EHD1 EHMT1 EIF1 EIF1B EIF2B3 EIF3A EIF3B EIF3E EIF3F EIF3I EIF4A1 EIF4A3 EIF4B EIF4EBP1 EIF4G2 EIF5 EIF5A2 EIPR1 ELAC2 ELF4 ELK1 ELOVL6 EMC1 EMC6 EMCN EML1 EML3 EMP2 EMSY ENO1 ENOPH1 ENTPD1 ENTREP1 EPB41L1 EPB41L2 EPHB1 EPHX1 EPN3 ERCC2 ERCC5 ERCC8 ERG28 ERGIC2 ERGIC3 ERH ERLIN1 ERN1 ERO1B ESRRG ETF1 ETFB ETS1 ETS2 ETV3 ETV6 EXO1 EXOSC8 EXOSC9 EXT1 EZH2 F8 FABP5 FABP6 FAM110B FAM111A FAM120A FAM149B1 FAM171A1 FAM174C FAM20B FAM216A FAM222B FAM50A FAM53B FARP1 FARSA FASTKD1 FAT4 FAU FBL FBLN5 FBN1 FBRS FBXL12 FBXL2 FBXO7 FCGBP FCGR2B FCGR2C FCMR FDFT1 FDPS FDX1 FEM1B FEN1 FEZF2 FFAR3 FGF14 FGF7 FH FHL2 FHL5 FIBP FKBP1A FKBP1B FKBP3 FKBP4 FLT1 FLT3LG FMO3 FN3KRP FOCAD FOXF1 FOXF2 FOXI1 FOXJ1 FOXK2 FOXM1 FOXN1 FOXO4 FOXP3 FPR3 FRG1 FRK FRMPD4 FTH1 FTL FUCA1 FUS FXN FZD1 FZD10 FZD9 G6PC3 GABARAPL2 GABBR1 GABBR2 GABRA2 GABRA4 GABRG2 GAD2 GADD45G GALE GALNT1 GALNT10 GAR1 GART GATA6 GATAD1 GATD3 GBE1 GBX2 GCA GCC2 GCK GDAP1 GDE1 GDF10 GDF15 GEMIN2 GEMIN6 GFOD2 GFPT1 GGCT GGH GINS1 GINS2 GINS4 GJA5 GJB1 GK GK3 GLOD4 GLRX GLRX2 GLS2 GLT8D2 GMFB GNA12 GNA13 GNA14 GNAI2 GNAI3 GNAS GNB1 GNB2 GNB5 GNE GNG10 GNLY GOLGA7 GOLGA8H GOLGB1 GPATCH2L GPHN GPN1 GPR137 GPR3 GPR37L1 GPR4 GPR63 GPRC5B GPX2 GPX4 GRAMD1B GRAMD2B GRB2 GRB7 GRIK1 GRIK5 GRK2 GRK3 GRM5 GRN GRTP1 GSDME GSR GSS GSTP1 GTF2H4 GTF2H5 GTF2IRD1 GTF3A GTF3C2 GTF3C5 GTPBP2 GTPBP8 GTSE1 GYS2 H2AC13 H2AC6 HADHA HARS2 HAS1 HAUS4 HAX1 HCCS HCFC1 HDAC1 HDAC2 HDAC3 HDDC2 HDGF HDLBP HEATR3 HGS HIC1 HIF1AN HIPK2 HJURP HK1 HLA-DOB HLA-F HMBS HMGB2 HMGB3 HMGCR HMGN1 HMGN2 HMGN3 HMMR HMOX1 HNRNPA1 HNRNPAB HNRNPC HNRNPDL HNRNPF HNRNPK HNRNPL HOXA6 HOXB7 HPGDS HPRT1 HPS6 HRC HRH3 HS1BP3 HS3ST1 HSBP1 HSD17B10 HSD17B12 HSD17B6 HSP90AA1 HSP90B1 HSPA13 HSPA4 HSPA8 HSPB1 HSPB3 HTATIP2 HTR2A HYAL3 HYOU1 IARS1 IARS2 IBTK ICAM5 ICE1 ICMT ICOSLG ID3 IDH2 IDI1 IDUA IFI44 IFRD2 IFT122 IFT20 IFT25 IFT52 IFT70A IFT74 IGF1R IGFBP2 IGFBP3 IGFBP4 IGSF6 IK IL10 IL11RA IL15RA IL18 IL18RAP IL1A IL1RAPL1 IL22RA1 IL36R IL36RN ILF3 ILK INA INAVA ING1 ING3 INHBB INKA2 INSIG2 INSM1 INTS13 INTS7 IPCEF1 IQCE IREB2 IRF2BP1 IRF9 IRX4 ISLR ISOC2 ITGA2 ITGA4 ITGA8 ITGAE ITGB1BP2 ITGB5 ITGB7 ITM2A ITPR2 ITPR3 IZUMO4 JADE2 JAG2 JMJD6 JPH2 JPT1 JUN KALRN KANK2 KANSL1L KANSL2 KARS1 KAT2B KAT6A KAT6B KATNBL1 KAZALD1 KCMF1 KCNAB3 KCNB1 KCNJ10 KCNJ2 KCNJ4 KCNJ6 KCNJ9 KCNK12 KCNK15 KCNMA1 KCNMB1 KCNMB2 KCTD13 KCTD17 KCTD2 KDELR1 KDELR2 KDM1A KDM2A KDM3A KDM4D KDM5C KDM7A KDM8 KDR KEAP1 KHDRBS2 KIF14 KIF21B KIF2A KIF2C KIF3C KIF4A KIF5B KIFBP KIRREL1 KLC1 KLF8 KLHDC2 KLHDC4 KLHDC8A KLHL18 KLHL24 KLHL25 KLHL3 KLHL7 KLRD1 KLRF1 KMO KNL1 KPNA2 KPNA3 KPNA4 KPNA5 KRT10 KRT18 KRT32 KRT7 KRT75 L1CAM LAG3 LAMB4 LAMP1 LAP3 LAPTM4B LAPTM5 LARP1 LARS1 LARS2 LATS1 LBP LBR LCMT1 LDHB LDLRAD4 LEPROT LETMD1 LGALS1 LGALS3BP LGMN LHPP LHX6 LILRB5 LIPA LIPE LMBR1L LMBRD1 LMF1 LMNB1 LMNB2 LMO1 LMO3 LMTK2 LPAR1 LPCAT3 LPGAT1 LPIN1 LPIN2 LRCH3 LRFN3 LRIF1 LRP1 LRP8 LRPAP1 LRRC41 LRRTM4 LSM2 LSM3 LSM4 LTB LTBR LTN1 LUZP2 LY75 LYPD3 LYPLA1 LYST LZTFL1 LZTR1 MACF1 MACROH2A2 MAD2L1 MAGED2 MAK MAK16 MAML1 MAN2B1 MAN2B2 MAOA MAOB MAP1B MAP2 MAP2K2 MAP3K1 MAP3K13 MAP3K7 MAP4K4 MAP7D1 MAP7D3 MAPK1 MAPK1IP1L MAPK6 MAPK9 MAPRE1 MARK3 MAST1 MATCAP2 MAU2 MBNL1 MBOAT7 MCCC1 MCF2 MCM2 MCM3 MCM4 MCM6 MCM7 MCPH1 MCTP1 MCTS1 MCUR1 MDC1 MDK ME1 ME2 MEA1 MEAF6 MED14 MED15 MED20 MED23 MED25 MED7 MEGF6 MEIS2 MEN1 MEOX2 MEST METAP1 METTL13 METTL16 METTL22 METTL4 MFSD1 MGAT1 MGAT2 MGAT3 MGMT MGRN1 MGST3 MICB MID1IP1 MIER2 MIF MIOS MIS12 MKRN1 MKRN2 MKS1 MLEC MLH1 MLLT10 MLST8 MMP16 MMP2 MMP28 MMRN2 MOAP1 MOCS1 MOCS2 MPC2 MPG MPI MPPED2 MPZL1 MRFAP1L1 MRM1 MRM3 MRPL12 MRPL19 MRPL23 MRPL24 MRPL3 MRPS12 MRPS16 MRPS27 MRPS28 MRPS31 MRPS34 MRPS35 MRPS7 MRTFB MS4A2 MS4A6A MSN MSR1 MSRB1 MSRB2 MSX1 MT1M MTA1 MTCH2 MTDH MTFR1 MTHFD1 MTHFD2 MTHFSD MTIF2 MTMR3 MTMR4 MTNAP1 MTO1 MTPAP MTRF1 MUC5B MYBL1 MYC MYCBP MYH14 MYH9 MYO1D MYO5A MYOZ1 MYOZ3 MYRF MZB1 NAA15 NAALAD2 NAB2 NABP2 NACA NAE1 NALF2 NAP1L4 NAPG NAT10 NAV3 NCAPG NCAPG2 NCAPH NCBP2 NCF4 NCKAP1L NCOA3 NDC1 NDOR1 NDUFA1 NDUFA10 NDUFA6 NDUFAB1 NDUFB1 NDUFB3 NDUFB4 NDUFB6 NDUFC1 NDUFS3 NEB NECAB2 NECTIN2 NEFM NEIL3 NEK11 NEK2 NEK9 NELFB NELFE NEMF NEO1 NET1 NETO2 NEU3 NEUROD2 NEUROD6 NF2 NFIL3 NFKBIE NFKBIL1 NFS1 NFYA NGDN NGF NGFR NHLH1 NHP2 NIF3L1 NIN NIPA2 NIPBL NISCH NIT1 NIT2 NKX3-1 NLGN4Y NLRP2 NLRX1 NME3 NME4 NOAZFP NOC2L NOL11 NOL6 NOL8 NOL9 NOP14 NOP56 NOSIP NOTCH1 NOTCH4 NPC2 NPDC1 NPEPL1 NPM1 NPM3 NPR1 NR2E1 NR2F2 NR3C1 NR4A3 NR6A1 NRBP1 NRDC NRDE2 NRGN NRIP1 NRIP2 NRIP3 NRP1 NSD2 NSF NSL1 NUBPL NUCKS1 NUDCD3 NUDT2 NUMA1 NUP107 NUP205 NUP37 NUP42 NUP62 NUP85 NVL NXN NXPH3 NXPH4 NXT1 OASL OAZ1 OCEL1 ODC1 ODF2 OGN OIP5 OLIG2 OPCML OPN3 OPTN OR10H3 OR12D3 ORC4 ORC6 ORM1 ORMDL2 OS9 OSBPL9 OTUD3 OVOL1 OXLD1 OXSM P2RY10 P3H1 P3H2 P3H3 P4HA2 PA2G4 PABPC1 PACC1 PACSIN2 PAFAH1B3 PAFAH2 PAICS PAK3 PALM PAPOLA PAPOLG PAQR3 PARN PARP1 PARP8 PATJ PAX3 PC PCBP4 PCCA PCDH12 PCDHA9 PCGF2 PCIF1 PCLAF PCM1 PCNA PCNP PCNT PDCD1LG2 PDCD5 PDCD6IP PDE1A PDE4B PDE6B PDGFA PDGFB PDHX PDIA3 PDLIM2 PDLIM4 PDLIM5 PDLIM7 PDPR PDS5A PDSS1 PDYN PDZD8 PEBP1 PEF1 PELO PEMT PEX10 PEX11B PEX3 PFAS PFKL PFKP PGAM1 PGAP6 PGLYRP4 PGM1 PGP PGPEP1 PHACTR4 PHB1 PHB2 PHC2 PHGDH PI4KB PIAS2 PIAS4 PICK1 PIERCE1 PIEZO2 PIGB PIK3C2B PIK3R5 PIM2 PIP4K2B PIP5K1A PIP5K1B PIR PITPNB PITPNM1 PKIG PKN1 PKN2 PLA2G12A PLA2G15 PLA2G3 PLA2G6 PLA2R1 PLAT PLCB4 PLCG2 PLCH2 PLCL1 PLEK PLEKHA5 PLEKHG6 PLEKHM2 PLEKHO1 PLEKHO2 PLGRKT PLIN2 PLIN3 PLK4 PLPPR2 PMP2 PMPCA PMPCB PMS1 PNMA2 PNP PNPLA3 PNPO POFUT1 POGLUT1 POGLUT2 POLA1 POLA2 POLB POLD2 POLE3 POLQ POLR1C POLR1D POLR1E POLR2I POLR2L POLR3K PON2 POU2F2 PPFIA3 PPIB PPIE PPIF PPIH PPL PPM1G PPM1H PPME1 PPOX PPP1CA PPP1CC PPP1R12B PPP1R13B PPP1R3A PPP1R3C PPP1R8 PPP2CA PPP2CB PPP2R1B PPP2R2A PPP2R3A PPP2R3B PPP2R5E PPP3CC PPP4R1 PPP6C PRDM2 PRDM4 PRDX1 PRDX3 PRDX4 PRDX6 PRKAR2A PRKCA PRKCZ PRKDC PRKG1 PRKX PRMT1 PRMT5 PROCR PRORP PROX1 PRP4K PRPF18 PRPF19 PRPF39 PRPF4 PRPF40A PRPS2 PRR5 PRRC2A PRRC2C PRRG1 PRRX1 PRSS16 PRX PSAT1 PSMA3 PSMA4 PSMA7 PSMB4 PSMB5 PSMB6 PSMB7 PSMC4 PSMC5 PSMC6 PSMD13 PSMD3 PSMD4 PSMD7 PSMD9 PSME1 PSME3 PSMG1 PSMG2 PTBP1 PTBP3 PTCD3 PTGER3 PTGES3 PTGIR PTP4A2 PTPN1 PTPN18 PTPN22 PTPN7 PTPRB PTPRC PTPRK PTPRN PTPRN2 PTPRR PTPRT PTRH2 PTS PTTG1 PUF60 PUM3 PUS1 PUS7 PVALB PWP1 PXDN PYCR1 PYGL PYGM QPRT QSER1 QTRT1 R3HCC1L RAB11FIP5 RAB1A RAB2A RAB31 RAB33B RAB36 RAB38 RAB3GAP1 RAB3GAP2 RAB5A RABGGTA RABIF RACGAP1 RAD1 RAE1 RAF1 RALGDS RALY RAMP1 RAMP3 RAN RANBP1 RANBP17 RANBP3 RARRES1 RASGRP1 RASL11B RASSF7 RB1 RBBP5 RBCK1 RBFA RBM14 RBM25 RBM28 RBM34 RBM41 RBM8A RBPMS RCAN2 RCN2 RCOR3 RDH5 RECK RECQL4 REEP4 REST RETREG3 REXO4 RFC2 RFC4 RFC5 RFNG RFWD3 RFX3 RFX5 RGCC RGS12 RGS20 RGS5 RHBDF1 RHBDL1 RHCE RHEB RHOA RHOB RHOD RHOT2 RIN3 RING1 RIT1 RMC1 RMDN3 RMI1 RNF111 RNF114 RNF115 RNF121 RNF126 RNF138 RNF220 RNF25 RNF31 RNF6 RNH1 RNMT RNPEP ROGDI RPA1 RPGRIP1L RPIA RPL10A RPL11 RPL13 RPL13A RPL14 RPL15 RPL17 RPL18 RPL22 RPL23A RPL26 RPL26L1 RPL27 RPL27A RPL3 RPL30 RPL31 RPL32 RPL35A RPL36 RPL36AL RPL5 RPL6 RPL7A RPL8 RPLP0 RPN1 RPP30 RPS12 RPS13 RPS15A RPS19 RPS2 RPS20 RPS23 RPS25 RPS27 RPS27A RPS27L RPS4X RPS5 RPS6 RPS6KA2 RPS6KA6 RPS7 RPS8 RPSA RPUSD2 RRAGA RRAGC RRAS2 RRM1 RRM2 RRP12 RRP15 RRP1B RRP7A RSU1 RTCB RTF1 RTF2 RTN2 RTP4 RTRAF RUNDC3B RUSC1 RUVBL1 RUVBL2 RXRG RXYLT1 S100A13 S100A2 S100A6 S1PR5 SAC3D1 SACS SAE1 SAFB2 SAMM50 SAP18 SASH1 SAV1 SBF1 SC5D SCAF8 SCARF1 SCD SCG2 SCG3 SCG5 SCGB1D2 SCN1A SCN4A SCP2 SDC1 SDC3 SDHA SDHB SDHC SDHD SDR39U1 SEC13 SEC14L5 SEC24A SEC61G SEC63 SECISBP2L SEH1L SEL1L3 SEMA4D SEMA6A SEMA6D SENP6 SEPHS1 SERF2 SERPINB1 SERPINB5 SERPINB6 SERPINI1 SERTAD3 SETD2 SETD5 SETDB1 SEZ6L2 SF3A1 SF3B3 SFMBT1 SFPQ SFT2D2 SFXN3 SGCD SGF29 SGK1 SH2D3A SH3BGRL SH3GL2 SH3GLB1 SH3GLB2 SH3TC1 SH3TC2 SHCBP1 SHLD2 SHROOM2 SIAH2 SIDT2 SIGLEC7 SIRPA SIRT4 SIVA1 SKIC2 SKIC8 SKP1 SLC10A3 SLC11A1 SLC12A6 SLC12A7 SLC16A3 SLC17A5 SLC19A2 SLC1A1 SLC1A5 SLC22A4 SLC22A5 SLC24A1 SLC24A2 SLC24A3 SLC25A17 SLC25A23 SLC25A28 SLC25A3 SLC25A46 SLC25A6 SLC26A4 SLC27A2 SLC29A3 SLC2A11 SLC2A4RG SLC30A5 SLC30A9 SLC35A1 SLC35B1 SLC35E1 SLC35E2B SLC38A1 SLC38A10 SLC38A2 SLC39A4 SLC4A3 SLC4A8 SLC50A1 SLC6A8 SLC75A1 SLC7A1 SLC7A6 SLC7A7 SLC8A1 SLC8A2 SLC9A2 SLC9A6 SLC9A7 SLCO1C1 SLCO3A1 SLIRP SLIT2 SLITRK2 SLK SLTM SMAD2 SMARCA4 SMARCAL1 SMARCD2 SMARCD3 SMC2 SMC3 SMG5 SMG7 SMIM8 SMNDC1 SMURF2 SMYD3 SNAP91 SNAPC1 SNAPC5 SND1 SNED1 SNRNP25 SNRNP27 SNRNP40 SNRPA SNRPA1 SNRPD1 SNRPD3 SNRPF SNRPG SNU13 SNX17 SNX3 SNX4 SNX5 SNX7 SOCS1 SOCS7 SON SORT1 SOS1 SOX17 SOX21 SP110 SP3 SP4 SPAG5 SPATA20 SPATA6 SPC25 SPG21 SPOCK2 SPOUT1 SPR SPRED2 SPSB1 SPTBN4 SQSTM1 SRBD1 SRGAP3 SRP14 SRP54 SRP72 SRPK1 SRPK3 SRPRA SRR SRRT SRSF3 SRSF6 SS18L2 SSBP1 SST ST14 ST3GAL2 ST6GAL1 ST7 ST8SIA1 STAMBP STAR STARD7 STAU1 STEAP1B STEAP3 STIP1 STK17A STK25 STK26 STK4 STMN1 STRADA STRN3 STT3A STX16 STX3 STX4 STX7 STXBP5L SUB1 SUCLG2 SULT1B1 SULT2B1 SULT4A1 SUMO1 SUN2 SUPT16H SUV39H1 SUZ12 SYDE1 SYNCRIP SYNDIG1 SYNGR1 SYPL1 SYT13 SYT5 SZT2 TAB2 TACO1 TACSTD2 TAF1B TAF1C TAF5 TAF6 TAF6L TAL1 TALDO1 TARBP2 TARS1 TAS2R16 TASOR TBC1D12 TBC1D16 TBC1D4 TBC1D9B TBCA TBCD TBL1X TBL2 TBL3 TBP TBX1 TBX6 TBXA2R TCAF1 TCEA2 TCEAL2 TCERG1 TCF12 TCF7L1 TCF7L2 TCFL5 TCIRG1 TCOF1 TDP1 TDRKH TECPR2 TECR TEDC2 TEFM TENT4A TERF1 TERF2 TERF2IP TERT TES TESC TET3 TEX10 TEX264 TEX30 TFAM TFCP2 TFDP1 TFDP2 TFPI2 TFPT TFR2 TGDS TGFBR2 THAP3 THNSL1 THRA THYN1 TIAL1 TIMCC TIMELESS TIMM10 TIMM13 TIMM44 TIMM8B TIMM9 TJP3 TK1 TKT TLK1 TM2D3 TM4SF1 TM9SF2 TMBIM6 TMCC2 TMCO6 TMED1 TMED9 TMEFF1 TMEM109 TMEM115 TMEM131L TMEM160 TMEM168 TMEM176A TMEM184B TMEM185B TMEM222 TMEM230 TMEM35A TMEM43 TMEM50A TMEM74B TMEM80 TMEM9B TMOD2 TMOD3 TMPO TMPRSS4 TMSB10 TMX1 TMX2 TNFRSF11A TNFRSF12A TNFRSF1A TNFRSF21 TNFSF15 TNIP2 TNKS TNPO1 TNPO3 TOM1L2 TOMM20 TOMM22 TOMM34 TOMM40 TOP2A TOPBP1 TOR1B TOX TP53AIP1 TP53BP2 TP63 TP73 TPBG TPGS2 TPI1 TPM1 TPP2 TPPP TPSAB1 TPST2 TPX2 TRA2B TRAIP TRAK2 TRANK1 TRAP1 TRAPPC14 TRAPPC3 TRAPPC8 TREM2 TREX2 TRIAP1 TRIB3 TRIM21 TRIM22 TRIM3 TRIM45 TRIP13 TRMT2A TRO TRPM4 TSC1 TSC22D3 TSNAX TSNAXIP1 TSPAN14 TSPAN2 TSPAN7 TSPO TSPYL2 TSPYL5 TTC1 TTC12 TTC31 TUBA1A TUBA4A TUBB TUBB2A TUBB4B TUBGCP5 TUFM TUSC3 TUT4 TUT7 TXLNA TXNDC9 TXNL4A TYMS TYRO3 U2AF1 U2AF2 UAP1 UBA52 UBAP2L UBE2C UBE2D2 UBE2E1 UBE2G1 UBE2M UBE2N UBE2Q1 UBE2S UBE2W UBE2Z UBE3C UBE4A UBFD1 UBP1 UBTD1 UCHL1 UCK2 UCN UCP3 UFSP2 UGCG UIMC1 UMPS UNC119B UNC5B UNC5C UNC93A UPF1 UPK1A UQCRC1 UQCRH UROS USB1 USP1 USP13 USP20 USP27X USP32 USP47 USP7 UTP14A UTP3 VAC14 VAMP3 VAPA VAT1 VBP1 VCP VDAC2 VDAC3 VEGFA VEGFB VGLL3 VIM VIPAS39 VKORC1 VLDLR VNN1 VPS13A VPS13B VPS26A VPS37C VPS4A VPS51 VTI1B VTN VWA8 WASHC3 WASHC5 WDR1 WDR46 WDR70 WDR73 WDR77 WDR82 WDTC1 WNT5B WSB1 WWTR1 XAF1 XBP1 XDH XPNPEP1 XPNPEP3 XPO1 XRCC4 XRCC5 YIF1A YIPF3 YKT6 YLPM1 YRDC YTHDC1 YTHDF2 YWHAE YY1AP1 ZBP1 ZBTB11 ZBTB24 ZBTB38 ZBTB43 ZBTB5 ZBTB6 ZBTB7B ZC3H7B ZC4H2 ZCCHC10 ZCCHC8 ZDHHC11 ZDHHC13 ZDHHC17 ZDHHC24 ZDHHC3 ZDHHC6 ZER1 ZFC3H1 ZFHX2 ZFP69B ZFPM2 ZFR ZFR2 ZFX ZIC1 ZKSCAN1 ZKSCAN4 ZKSCAN7 ZKSCAN8 ZMIZ2 ZMPSTE24 ZMYM2 ZMYND10 ZNF10 ZNF117 ZNF124 ZNF146 ZNF148 ZNF180 ZNF184 ZNF185 ZNF197 ZNF202 ZNF211 ZNF225 ZNF236 ZNF250 ZNF254 ZNF263 ZNF276 ZNF337 ZNF33B ZNF343 ZNF350 ZNF365 ZNF391 ZNF415 ZNF423 ZNF440 ZNF444 ZNF536 ZNF606 ZNF609 ZNF623 ZNF629 ZNF638 ZNF688 ZNF706 ZNF770 ZNF804A ZNF821 ZNF839 ZNF84 ZNHIT1 ZNHIT3 ZNRD2 ZWINT
